Paper: PMC10199088
Source: Rummagene, which extracts columns of genes from supplementary tables. Genes are given as human symbols even where the study used another organism, and not in the table's order.

Column: 41598_2023_Article_35274.nxml--Gene
Caption: Fourteen rats received local 6-OHDA administration to the left striatum, as we described**1**  Oligonucleotide primers used for quantitative RT-PCRForwardProsaposinPERKIRE1BipATF6THβ-ActinGAPDH
Genes (5): ATF6, EIF2AK3, ERN1, GAPDH, TH
